Gene lists read by software from the paper's tables and supplementary files (Rummagene). Names were converted to human gene symbols, whatever the organism studied; row order is not kept.

Genes (185): SGK1 HIPK1 TGFBR2 WNK1 PIM3 GRK6 DMPK AKT1 SRPK1 MAP2K1 WNK2 RET PIM2 CAMKK2 IRAK1 FER GRK4 EPHA2 CLK1 RPS6KA6 EPHA1 MAPKAPK3 HIPK4 NEK1 HCK TTBK1 FLT3 CLK4 DCLK2 SYK NEK9 MKNK2 MAPK3 TNIK PLK3 JAK2 NEK5 FGFR4 PAK6 DYRK1B INSR ABL1 LIMK2 PRKX TLK2 PLK2 NLK MUSK FYN TAOK1 IGF1R TESK1 WEE1 TNK1 TTBK2 DDR2 DYRK2 GRK2 ROCK1 DAPK1 RPS6KA3 LCK LIMK1 NTRK2 WNK3 CSF1R MAP3K3 EPHB4 CSNK1G2 EPHB3 BMPR2 HIPK2 ULK2 MAPK10 ULK1 MAP2K4 RPS6KA2 EPHA8 AXL NTRK1 ULK3 NEK3 VRK1 TEC CDC42BPG EPHA7 EPHB2 EPHA6 MAP3K2 RPS6KA1 FGR CHEK2 PTK6 TBK1 RIPK3 CAMK4 BRAF FGFR2 NEK4 LATS2 ITK JAK3 LATS1 JAK1 SRMS PAK2 LRRK2 LYN NEK2 AKT2 MELK GRK1 ROCK2 MAP2K3 PASK AKT3 SIK2 STK16 STK26 BRSK1 MARK4 BLK PAK3 EPHB1 MAPKAPK2 SIK3 MARK3 IRAK4 PTK2B RAF1 NEK7 PIM1 CHEK1 NEK6 MKNK1 GRK3 GRK7 TSSK2 EPHA3 FGFR1 NEK11 PAK5 EPHA4 PAK4 SRPK2 MAPK8 SGK2 DCLK1 MARK1 SIK1 EPHA5 BRSK2 CLK3 ZAP70 STK33 ALK DDR1 DYRK3 MAP3K1 HIPK3 PAK1 MAPK9 MYLK3 PLK1 CSK ARAF CLK2 TLK1 GRK5 TYK2 TNK2 RIPK2 EGFR FGFR3 NTRK3 STK11 BTK MAP2K2 TXK DAPK2 VRK2 DSTYK MAP2K6 CAMKK1 DYRK4
Column: 41598_2021_2568_MOESM1_ESM.docx-4-Kinase
Caption: Fusion Universal Microplate Analyzer (PerkinElmer USA). The obtained IC50 values are given in Table **S1**  Supplementary Information

Genes (20): FYN SIK2 NEK11 JAK2 LYN HCK CSK FLT3 LIMK1 LRRK2 TXK EPHB1 RET LCK EPHA1 TNK2 DDR1 BLK FGR SIK1
Column: 41598_2021_2568_MOESM1_ESM.docx-5-Kinase
Caption: Fusion Universal Microplate Analyzer (PerkinElmer USA). The obtained IC50 values are given in Table **S1**  Supplementary Information

Paper: PMC8632988
